Paper: PMC10104878 (part 56 of 99)
Source: Rummagene, which extracts columns of genes from supplementary tables. Genes are given as human symbols even where the study used another organism, and not in the table's order.

Column: 41419_2023_5788_MOESM3_ESM.txt--Unnamed_285
Caption: on five independent GBM expression datasets for all the human TFs [33] (Supplementary Table **S2**)  Supplementary Table S2
Genes (457): USP1 CADM2 RAP2C SYNE2 SLC26A6 JAML SYNE3 PPP1R13B KNG1 MNMIP1 TMEM176A GRIN2B RPS6KA4 JAK3 TBX21 DPM2 POFUT2 FOXO3 RAB35 RPS24 TES LIPH PIAS1 GLS ZBTB7A TMPRSS6 NUCB1 MMP7 MEF2D CDH7 LAMC1 ATP7A CYBA SLC25A15 BEX1 THOC5 RFX7 HBE1 ARL3 COPA MMP17 CDH16 JUND LHX3 FGFR1 CDHR2 ELFN2 ACHE VIRMA KRT34 SLC29A1 SERPINC1 NUDT12 CETP RIMS2 TFDP3 RAB27B ELL CAPG RRAGC NCDN SUDS3 FAM32A UNC13A SLC8A1 YIPF5 BBC3 SRGN SH3RF2 RAX ADGB EDEM2 NDRG2 GNB2 CCDC66 TTC38 NRSN2 IZUMO4 ANXA5 CFDP1 ARRB1 S100A2 ZNF326 THRAP3 CEBPD SSX1 TSC22D1 GABRP GPA33 PPP2R1A UXT KCNC3 CFB CEACAM6 TTLL12 ROR1 ROBO4 PLIN4 UBA3 INA DPYSL5 GAS2L2 MAGEH1 MRPL18 ZFP14 GOLM1 TRMT6 LGR5 ARTN TNK1 RTEL1 ADCY10 CASP8AP2 TMEM63B FTCD C6orf136 TPPP2 ATXN10 GTF3C3 ZEB1 PDAP1 C15orf62 FBXW10B IFNG LIPJ CLIC4 SYNGR2 FANCA RSRC2 CHRM2 CACNG5 TEX11 CLTRN EGFL7 MTERF1 REEP5 ZNF165 TNXB PRRC2B LCP2 VSX1 EEF1D C14orf93 DENND5A RNF150 DUOX2 MRPS5 CDK14 GLUD1 DDX3Y EHD2 ZBTB44 KLRC3 ANO3 SUCLG1 CSN1S1 IRF2BP1 IQCF3 DYRK1A ZFP1 WFDC9 TREM1 SERPINA1 MBD2 NWD2 ATP6V1B1 EPO POU2AF2 ZNF221 PPIL3 KNL1 LRCH4 KLK8 BPNT2 ACTL6A VIM EVX1 PSMD10 YIPF1 CSTB PIN1 CIITA CDH11 FNBP1 NAPB SPMAP2 MNX1 HMGA2 CHPF2 KDM4B JAG1 CCNC CD163 CCN5 PCGF2 BARX1 TAGLN ZNF175 TXNDC17 ASXL2 CRYGC ZNF862 ZNF37A HK2 RNFT2 GNS ZNF20 SORL1 PLEKHN1 ZFAND3 OR2K2 SLC5A2 THSD7A C1QC KIF16B LCE3D CCDC177 PCBP2 KLHDC10 TMEM171 KANSL1 RNF8 SLC43A3 SBK1 PDLIM7 AGBL4 RNF31 C4orf46 ZFR2 CADM3 ASPH NTF3 ZNF571 CRBN PLPP2 SFSWAP NRXN1 ABHD4 TNPO3 OR10H3 TNNC2 PHACTR3 SRSF4 GIMAP1 PAFAH1B3 DPP10 HOXC5 QPCT DOK3 POU3F1 SAFB2 FANCL ZNRF4 TTC16 ITPR3 AMBN SCN10A TEX13A XDH ATP2C2 TXNDC12 XYLB LRRFIP2 MIOX ADAM2 ALKBH1 CUBN TOX3 ADH1A SLC28A2 ERGIC2 ZNF346 ILRUN CCL18 RALGAPB SMAD3 CEACAM1 BDH2 C4orf17 DNAH2 PDZD4 BCKDK RFLNA TAGLN2 CYP4X1 CFAP45 STN1 AVPR2 FSD1 KRT38 ANGPTL3 MOG CST8 SLC52A2 UPK3B LOXL2 NLGN1 FBP2 CHGB PIP POLI CAST CMA1 OXA1L CAPN15 SARDH HTR2C CYP2E1 IL33 NAA50 PRR35 LIN9 SMPD3 SH3YL1 CCL25 GNAQ MOAP1 LONP1 FOLH1 BRD8 CREG1 MAPK14 YRDC HNF1B LRIT1 SCAF1 PEX1 ABCD1 RC3H2 ABCB8 TIAL1 TSC22D2 CYP2S1 LILRA1 TSPAN14 KBTBD6 TCF3 DBF4 NUP58 SERPINB4 SLC25A10 FXYD6 DRD4 EGLN2 HOATZ NKX2-1 GRM1 PRPS1L1 KRT82 ARFGAP3 KLRD1 H1-7 SYT4 SLC47A1 FABP2 NOS1AP FNDC3B TPR SNORC PRLR CHST4 MXD1 PIK3C3 SLCO1C1 PICK1 TCF4 LRRC56 MAL CCDC15 ANGPT4 RNF141 CD5 SPOCD1 TDG SRPK3 GRPR HHATL HDGFL3 SMCO4 ADAM17 RELN HNRNPD THG1L HPGD RPE65 BRCC3 ACSS3 YPEL1 SSX5 ARAP2 EVPL OR10C1 CHRNA9 SLC6A7 IRF2BPL RASGRP2 RHAG TMEM209 IFNB1 MZF1 C4BPB LPAR5 TMEM214 ANPEP CCDC8 RRM1 SFTPD GNA11 NPEPPS HIC2 HMGN5 MAP4K5 TMX4 GDF15 PHLDA2 BUD23 COL4A3 LILRB3 IGSF9B TGOLN2 PRDM11 GRPEL2 METTL22 NHP2 TSLIG3C RXRB CAPZA2 TSACC VEZF1 GRK2 LAMB2 KRT81 MSRB3 GPR135 FAM3A CELA2A CDSN SULT2A1 GJA8 RAB25 NCR2 CYSLTR1 RFX4 HDHD5 RGS5 TGM6 STKLD1 CIZ1 CCDC7 SPSB3 CD63 DUSP9 AGR2 PLEKHM2 ASNSD1 CPAP VANGL2

Column: 41419_2023_5788_MOESM3_ESM.txt--Unnamed_286
Caption: on five independent GBM expression datasets for all the human TFs [33] (Supplementary Table **S2**)  Supplementary Table S2
Genes (453): PMS1 SERPINA12 FCER2 ZNF566 TNFRSF9 RNPEP CCKAR OPN5 GTF2I GPSM3 SETBP1 NPHS2 CCNP CXCR6 YJU2 ERP27 UBA7 CYP4F8 PON2 IGFN1 ZFP82 AVL9 ZFHX2 ARMC7 SCN4A KLRC3 TRIM40 FBL MGST2 SORBS1 TGM1 CUL7 SEC62 RPAIN TMSB10 CTSL ADAMTS5 RCOR2 RHBG WNT10A AP3M1 GNGT2 APOC3 FCER1G SASH3 RAB39B OR3A3 HNRNPC GLI2 CNOT6 SALL1 NAA15 PSG6 MVD INTS3 SUPT6H NFKB2 ZNF35 DLL1 HYCC1 SZT2 SUGCT GJB5 DTWD1 NFYA KLHL31 NFASC OBI1 S100A2 LBX1 EEF2 IGFALS NLE1 PDE2A PKDCC GSTZ1 IL13 MXI1 RNF207 GNB5 MAGEE1 LCP2 BRD1 TM4SF5 KRT2 ELOC ITGA2B LILRA5 MTFR1 CCL2 NPAT DOHH FBXO24 ZFAND2A GTF2H1 EXOSC2 CSN2 RFTN1 NOCT GRM1 NOL7 CBLB SPMAP2 USP14 DUSP21 ECHDC2 ZNF446 ARMC6 CEACAM21 TLCD3A PCSK2 SVOP TMEM121 SLC35B3 IL13RA1 DKKL1 CCDC63 CPAP DCXR CABP2 ZNF112 JAK2 TGIF1 AQP8 HOOK1 GZMM RABGGTB CPLANE1 SLC6A3 SF3A1 IPO13 PSME1 SACK1E SETD2 BCAN TPSD1 FURIN UNC45A AKAP12 SIRPG CCDC177 STK38L CHML ZNF672 ZNF711 ANO2 GRTP1 TMEM222 NMUR1 PRSS55 WDR55 ADPRS NSD3 CTSG POFUT2 MOAP1 USP13 BMP8B CEP20 KLRK1 TFPI MOGS NR1I2 IPCEF1 PXMP4 CBX1 RHO TSC22D2 KCNV2 CEACAM4 RASSF5 FITM1 TTC27 SPP1 CCR3 MSLN ASB3 SYT5 ATP8B3 ASB10 ANKRD2 TPD52L2 PPP4R3B GALNT1 CD6 DNAH17 C19orf25 HEATR1 CLCN3 PCDHGA1 EMP3 OR7E24 HOOK3 RASSF8 MYL1 ARHGAP23 XPNPEP2 GNPAT ECE1 IRF2BP2 SAP130 LIM2 AGA TMEM128 PRPF4 TNNT1 AGL OVOL1 TEF DCLK1 GLRX3 TJP3 DEPDC1 CELF3 SMAD3 RAB3IL1 SIAH1 RBM12 OR10C1 PRKAG1 TASOR HIPK2 LRCH2 TNFRSF13B F13A1 ZFR ST8SIA3 TACR3 CLEC10A HACD3 UPF3A CRELD2 APCDD1L GOLGA1 ARID1A RALBP1 LGALS12 ZFP36L2 THAP12 ICAM3 C2CD5 VAPA FOSL2 DCTD DHRS12 YLPM1 RPL23 ZNF180 C14orf180 OPTC MNX1 LSM8 CYRIB SLC6A13 PDX1 ELAPOR1 MACF1 HERPUD1 SLC17A3 FUT7 SH3GL2 MAB21L2 DNA2 SPPL2A SLC22A11 EXOC3L4 MEPE BCAS4 ARMCX1 PRKCG HMHB1 KRT84 SERPINB8 PTPN11 CALHM6 TSNARE1 MAML3 CHRM5 SLC17A4 NR2E3 IL12B DNTT MOGAT3 BLVRB ZNF671 FN3K PRSS33 TBL2 HDAC4 PRP4K PARD6A ST3GAL4 IQGAP1 NCR3 CELA3A TOM1L1 PLCB4 KRI1 CYFIP2 TTF1 KBTBD7 GIMAP6 EXTL1 TCP1 CASKIN1 RNPC3 CDK2 PPP1R14D P2RX6 MREG ZNF610 SEPSECS VWA1 TFF3 HS6ST2 ZC3H7B GOSR1 CHKA PCNA SMYD2 GNG4 SDC2 DNAJC4 SFT2D3 CHPF2 VEGFB SLC39A8 ZC3HAV1 TAFA2 CIMAP1C KCNC4 ATP6V1B2 STK11 RNASEH2C BRME1 SFTPB RMND5B SLC22A12 LGALS3BP AXIN1 SPRR1B ACTR8 GNAZ SNX27 LRRTM2 FOXC2 CA1 GLUD2 GPRC5D SLC39A6 CAPN1 SORBS2 MAP1A DISP2 CDC14B RAB14 CEP192 DR1 CCL13 PRSS1 HABP4 CARS1 PNLIP SH3BP1 PPP1R13L RECQL4 MAPK12 CLDND1 KNCN NEU3 CDX4 PARP3 WDR59 KCNJ10 OSBPL7 ZCCHC14 TRIM24 UGT2B28 TFAP4 NEUROG2 OTUD6B CTBS PAX3 GPD1L UTF1 TNFSF18 GLP1R CLTA RTKN RBM47 MCC NALCN PFDN4 PCBP3 PGLYRP4 RRM2 SLIT3 FGR ACD RXYLT1 IQCK HMOX2 TERT EXOSC10 CHERP NFATC1 SERPINA2 SIRT5 MSL3 SAMD4A CCT8 PLEKHG2 ZNF500 CAV1 GUCA1B B4GALT2 RASA3 PCMTD2 LAMC1 SPN AQP10 UNC93A JARID2 FLAD1 G6PD TAFA5 COLEC12 MAP2K3 ARHGEF16 GABRQ MAPRE3 ACP1 CXCR5 CSF2 HIC1 RBFOX2 SP140L PLAAT2 SLC26A1 GATA1 HNRNPH3 PLPP1 CDHR2 NUP107 LRRFIP1 JADE3 CSMD3 LILRB5 PSPH NYX FKBP3 CNIH4 SF3A3

Column: 41419_2023_5788_MOESM3_ESM.txt--Unnamed_287
Caption: on five independent GBM expression datasets for all the human TFs [33] (Supplementary Table **S2**)  Supplementary Table S2
Genes (449): CRX RHOBTB2 MLF2 FNDC8 OTUB2 SHISAL2A RPGRIP1L RSPO2 LHX1 PPIL3 HTR1B APOBEC2 SESTD1 DLG3 RBM47 SLC13A4 HCN4 MYH3 PWP1 ZKSCAN1 CEP290 ZNF821 SNX4 TAS2R13 POLD4 RPF2 KIR2DS3 DDIAS NR1I3 SCN3A GAD2 LIN7B ZNF146 HMGB1 DUOXA2 THAP9 LRRC20 PRTN3 CLEC2B JPT1 VBP1 CRBN BMF DNAJC27 VCAN TXNDC5 SLC27A2 PRSS22 MDGA1 PDIA4 AGR2 PELP1 SPPL2C TMEM38B SLCO2B1 CACNA1B C10orf53 SRCAP ALPG ADARB2 HOXB5 ATAT1 PTGER3 ZFYVE21 PLAU TRIM15 DACH2 FAM221B NTRK3 TLX3 BCL7A IL33R MRPL48 LARGE1 TAOK2 ATR FKRP FANCC NEFH CFLAR NEU3 SMYD1 ASF1A KIRREL1 CTSK KLK2 NAV1 PTCRA KRT32 ZFP69B XPO1 ATF2 FIBCD1 PSMC4 NECAP2 ZNF462 RHAG LHX4 RNF24 MYO16 SGCD NMUR1 KCNH4 TFPI2 ERN2 PCDHGC4 AIRIM MPDU1 KLC2 ITGA4 CST1 USP30 CPA1 CCNT2 DIRAS1 MXRA7 ZFP1 NRIP3 ZNRF1 PPIP5K2 DOK2 TMEM109 MBNL1 STRBP ZNF114 PIP5K1A MAP3K9 MRC2 RSPH6A NFYB RASGRP2 RAB8A EHBP1L1 LUC7L3 RFXAP SHANK1 CBARP PRB3 HNRNPU FGGY MTERF3 TNFRSF11A CIRBP PCDHGA9 LIMS2 NADK DDX25 LYAR TRIM46 NRG1 DNAAF8 CACNA1E RGS14 CLPP KNL1 KIF17 RBM22 ENOSF1 CERS5 USP11 AKT1 GOT1 CNGB3 CMPK1 OBI1 SETD4 EIF4G1 CSGALNACT1 C19orf44 PPIC ZNF32 FCN1 UBXN1 CHD5 ARNT2 BTRC KISS1 PDE4A TNNI3 TBC1D21 BAP1 PIGF TLK1 KRR1 PRDM14 SLC71A1 PGLYRP4 CACTIN S100A11 PPP4R1 COL4A3 IFT27 CTNND1 SKIC3 FGF21 RASA3 SCO2 KIAA0753 NLE1 ALDH3B1 GARIN3 CBLN1 ADGRG2 TIPARP SAMD10 PTPRU KRABD4 S100A4 IL13 KLHL35 YY2 HIC2 DNAJB1 TARS2 YPEL1 ZMYM3 NOS1AP GAB2 TMPRSS15 TPSD1 TUBB1 SIDT1 BHLHE22 TGM3 DVL3 RNF11 SERPINA4 KLF1 UNC79 RAD23A MED26 EPOR ALOX12B ARHGAP1 KCNJ1 ASAH2B EXOSC1 RPA4 CIMAP1A APOC4 PITPNM1 TRIM14 CHRNA2 IKZF4 LDB1 AP3D1 DEDD2 FUS CPZ FRMD4A TNNI1 SDF2L1 BRD7 CSRP3 TMEM60 RPS6KA5 GAB4 UTP11 WDR7 PPP2R2D MRPS34 PCBP3 P2RX4 SCN2A SMAD4 RPUSD3 USP8 DUSP22 TMEM92 SLC17A7 NUF2 SERP2 FABP1 PTPRA TNNC1 SALL4 FOXRED2 SOX5 UNC5A PTGFRN GEMIN6 CALCR LGI1 EHMT1 ASPHD2 SYNJ2 PITX3 SLC26A1 MAPKAPK2 VPS36 MRNIP STOX2 HELLS TLR1 SMIM3 FAM47B PRKDC ANKS3 KLHL20 CALCOCO1 MPO NXT1 CPVL SPMIP5 WDR25 ATP7A MUC5B SH3GL3 SERTAD3 KCTD13 MED1 MTDH EIF4A1 FAM120C BICRAL EPS8L1 NPAT ZNF704 LARP4B MMP14 LRCH4 LCP2 UBXN7 THBS2 EIF3I GRIN2A HEXB CFTR TMEM43 KRT6B DPYD MGAT3 EML2 ALDH5A1 TFDP1 HS3ST5 DEFB132 VPREB1 TRPA1 ELF5 ZNF490 SCRN3 SRP54 SOX4 CACNA1I LYN GRK5 PCDHGC5 DR1 TMPRSS2 YTHDC2 PERM1 TNFRSF10C PARVG BHLHE41 BUB3 P3H3 ACAA2 CCR7 CKAP2 CTSS MOAP1 MX2 CITED2 SULT2B1 THAP1 TOE1 FUOM PCDHGC3 SLC22A8 ACTL7A PDAP1 FFAR2 SLC6A5 KRABD5 FAM168B MCC VAMP8 PELI2 INVS MAF FBXO39 ZNF619 KLHL31 EXOG DNAI4 AVPR1A BTNL3 AURKB SLC50A1 CHIA PCGF6 LIF YBEY PDGFRA LRRTM2 ZNF213 PLEKHG2 RASSF7 SLC44A2 CYB5R1 CHPF FANCF ALPI GPAA1 ACTL7B ZFP36L1 MYL2 PRRG1 PAX8 SKIC2 LIPG GUCA2A MYOZ3 POLN TXLNG CNNM1 ERICH5 UPF3A HRG GP9 OPTC HNRNPA2B1 H2AP RAB17 SLC26A8 IGF2BP3 ZNF771 KIF9 PPP1R18 C2CD4B SLC30A7 WNT3 POF1B NR6A1 SMG5 PTGER1 RABIF ARID4A STAB2 CLDN17 KCNE4 RFPL3 EHF GP2 CIAO1 ZNF45 DPM1 ARHGEF7

Column: 41419_2023_5788_MOESM3_ESM.txt--Unnamed_288
Caption: on five independent GBM expression datasets for all the human TFs [33] (Supplementary Table **S2**)  Supplementary Table S2
Genes (458): MSI1 IFNA7 NOX1 ELOVL2 SERPINH1 UBE2C SPPL2C WDR13 KCNQ4 FOXC2 OR2S2 HAT1 MTA1 CCDC93 SIX2 TSPOAP1 ZMYND8 GYPE ATOSA CD276 ATP6V0C PCDHGC4 IKBKG CUL3 ZNF100 PDIA2 VSX1 TIMP1 ZNF33B PELI3 ZNF689 NTN4 ZNF43 EXOSC9 CLN6 REV1 DCAF7 ZBTB44 GPLD1 ZFP64 ZFP2 PRDM16 CHD9 ASPG YTHDC1 FSTL5 RNF144B KLK8 PLXND1 PRDM10 SEC14L3 TMOD3 FUT7 KLF9 CLTCL1 IGFBP2 B9D1 CZIB BMP1 SLC2A4 ABCG4 NXF1 ARHGAP4 RTL3 TNFRSF10D OVGP1 KIF16B PRLR LMLN CLCA4 LCN1 ILF3 LCOR SIRPB1 ZNF696 TPP1 NEUROD4 GINS2 UBE3C EIF5 ATR SF3A2 IFNA5 CCSER2 SMAD1 PEX11G PHLDB3 CUTC GRHL1 KDM5C BMP8A CHRNA3 PCGF3 TIGD5 ART5 ITPR2 APBA3 TJP3 KRT81 KLHDC2 CPB1 THRB MAPK1 LRRN2 TMED5 SPATS1 MAP2K4 C3orf70 DNAAF5 SMARCA1 ANO3 GSE1 SWT1 CHAD ARHGAP35 ARHGDIB HIC1 EAF1 GAGE1 MBD3L1 NCOR2 ZNF646 GLP1R SBK1 CST6 ACTL7A UCN2 CACNB1 ILK TAS2R3 PPP1R26 AICDA KCNH6 AVPR1B CNGB1 TOX3 PKD1 SPART FHDC1 KRT33B NAA10 PORCN NPFF LRRC8E CSPG5 S100A5 ECSIT SMG8 REV3L CPN1 LCLAT1 AUNIP PIK3R2 SERPINA6 MID1 DEPDC1B LLGL1 KRT6B MYO6 NCF2 SDHD GNG12 RBM25 LRRC15 PTPN14 TMEM254 CSF1 SMAD2 RPL4 HOXB8 SFTPB CHST15 ANKIB1 TGOLN2 KRT73 CYTIP ZC3H12A LILRA5 PLAUR TM4SF5 SLC9A1 GHSR CAMK1G OLFML3 DAPL1 LMX1B MAPK13 RSL24D1 LRRC25 PRKX SH3BP4 MASP2 BARX2 LEPROT CLNK BEX5 NCR2 RIC8B SEMA4F COL8A2 MT1X ZC3H7B SNAPC2 TMED9 ATP2A3 NHSL1 CEP57 MUC13 PLIN1 VPS25 SUFU JHY FABP6 NECTIN1 IGFN1 AKT2 BRD9 HNRNPD CLEC11A ABCB8 MATN2 MATK NUP160 PGCKA1 BRPF3 PURG MSL1 USP9Y RAB5B CALCR SRSF6 DCXR POLG INTS2 HSD17B2 RENBP DAZL YPEL3 FGF8 GOSR1 CCNA1 CYP1A2 ACP2 TYMP MTERF4 CD4 SPN EPC2 TCL1A FYCO1 FOXR1 TAF6L RCAN1 STK32C NRSN1 TNFRSF13B ZNF711 SLC13A4 NSUN7 DSC2 IGFALS POLR3D CMTM6 FAM170B CD14 ZBTB47 HES2 PRG2 CDK17 CXCL16 NR1H4 ADGRB3 BTG4 CARD19 TRMT5 ZMYM6 CRISPLD2 PSORS1C2 TBC1D22A EIF5A POLE2 CLDN3 ZFYVE9 WRAP53 ADAMTSL3 PLVAP PHF8 ZNF296 STK10 TLR7 TCF20 ST8SIA3 LRRC4 NFRKB FAM78A SLC17A3 DNAJC17 ZNF441 DLAT ABCA7 TOM1 PSMD2 PNN PPP1R16B SLC41A1 PDE6H OR2F1 OLIG2 ZNF623 CLK1 TMSB10 TRIM25 CX3CL1 ARMC8 TSKS MPPED2 POLA1 SMC3 TRIM50 TIAM2 LBX1 KCNN1 PDZD9 MUC4 RRP15 RAB3A FOXRED1 KLRK1 CHD7 CNOT4 OR10C1 TAF1D REPS2 FRY EIF3I MED17 SVEP1 RCOR2 SLC30A2 PRKACG GDAP1L1 CHRNB2 MOBP TOP3B PPP4R3A GDF2 TSPAN1 G3BP2 DOCK6 PLEC MRC2 PLA2G2D TNS4 SNIP1 SCRT1 ATPAF1 MEOX1 SLC23A2 SETD4 KMT2C KLK13 SLC22A8 BCL3 PCSK1N TACR1 TRIM31 XRN2 RABGAP1L CDC7 UTP25 ACP1 CTDSPL ATP13A2 ALDH3B2 RER1 AP2A1 OR10H2 IL17C ADARB2 HLTF TAF1C SF1 CBS LBR FGFR4 FGF5 ZNF14 FES KLK2 RPL37A IFT22 IL37 KRT14 PCDHB11 DEDD SHLD2 ANXA5 SNX20 SUV39H2 TEAD2 ZNF195 ERAP2 COP1 PHETA2 AVPI1 GP9 TFCP2 ZNF143 TAGLN2 CLNS1A ZBP1 SPACA3 CYLC1 FOXI1 FCAR STXBP3 MYOC SOX1 FGA MEIS3 UBQLNL GDAP1 RAB28 FOSL2 U2AF1 KCNMA1 CEACAM7 PIGO MAP3K10 TH ARHGAP24 EPB42 ESRP2 CD101 USP29 TMEM117 TOM1L2 SPDEF GSDMD ZNF518A IFT140 APC FUT6 ATP1B1 IFT80 SFMBT1 ZPR1 COQ2 RNF17 ACE ZNF384 SLC34A3 GP1BB PTBP2 VMP1 OXR1 HNRNPA0 HSPA12A

Column: 41419_2023_5788_MOESM3_ESM.txt--Unnamed_289
Caption: on five independent GBM expression datasets for all the human TFs [33] (Supplementary Table **S2**)  Supplementary Table S2
Genes (438): SPMAP2 FGF3 DMBT1 VEZF1 CHRND ZNF638 FUBP1 SELENBP1 TNXB RUFY2 GRM1 SIK2 BCAS4 HSD3B2 IMP3 FUT3 TRIM10 GLT1D1 WDTC1 CANX ARIH1 TRPV3 STIM2 LYPD3 GZMA SLC37A4 POLR2G WASL USP5 CST7 LMX1A SSTR5 RGL4 SLC35F5 DHX38 ACVR2A KCMF1 NR6A1 ZNF197 DPY19L1 PLOD1 ASNSD1 MCUB ARHGEF16 KXD1 KLHDC10 RABL6 PHLPP1 KLF10 KDM2A HTR1B NUDT13 POLE2 DLG5 PHOSPHO1 CEP57 LTA ZNF708 SIX5 OPRPN ADAMTS18 ABCC2 SYN3 KIFC1 CCN5 SMOC1 DOK5 BARD1 CYP11B1 TP53 NADK PIGQ KRT14 IL17F CAV2 ACTN1 CTSV PSENEN COX6B2 HEATR3 SPACA1 OR51B5 HIC2 VAMP3 TOB1 FAM110B MAML1 RAB11FIP5 RTN4RL1 TUB CCN4 SLC19A1 TNFSF13 ADORA1 TTC22 ZNF771 IQCF6 P2RX1 TOR1B COL1A1 IL1RAPL2 ZNF74 FGB ANKZF1 NXPE4 SCAMP4 SERPINB13 WIPI1 SHC1 WNT1 RND3 B3GNT4 HSPA9 APOBEC4 NAGLU ANKRD13B CALCOCO1 XPNPEP2 CACNG6 CLINT1 KRT83 H1-10 IQCH KIF3A CFAP68 FOXD2 MYL10 PKNOX2 VENTX PSRC1 ADARB1 ADGRF3 ARTN APLNR SBF1 ZFP14 ZNF701 SPC25 SLC17A3 RGMB GPR6 ZNF704 GCGR CDK16 APOOL PPY CRIP2 GGCX TRIM39 CARMIL2 EWSR1 PRPF40B ZNF91 SLK NDST3 TCHP SDC2 NOP16 RIOK1 MLF2 KIR2DS4 SYK RNF40 ERN2 ENPP4 ALDH18A1 ZNF529 OR2J2 ZFPM1 SLC25A31 CHRNA4 CTRL ARMC7 ZRANB2 RPL18 RINT1 GPR15LG SF1 LRRC18 AP1G1 FNBP1L NUDT14 SNX8 NUP37 STAB1 IL1RN MEX3A ZNF691 RXYLT1 ZNF765 ELN PARP16 FKBP11 SNRPA ZNF205 SRPK3 MCC PPP2R5B CUL2 LYL1 EDDM3B APOA5 LMBRD2 MXD1 SENP5 CPA5 ITGB3BP CCDC177 TNFRSF17 PTPN11 MAP3K13 SZRD1 SCRT1 PLA2G2E NALCN KIF25 STK32C FRS3 AURKAIP1 PTGER3 CRYBG2 PCOLCE INTS9 ZNF200 PFKL SLC25A40 SPARC EDEM1 WAC GLTP FGFRL1 CATSPERB GNG4 ZNF823 CHST13 TTYH1 ATF1 FXYD1 TRAF3 TBCD E2F3 GPR27 PUM2 INPPL1 NAB1 KANSL1 QRICH1 G6PC1 KCNQ4 RFNG ATL1 CIMAP2 KIF12 VPS13B PDLIM5 NRL PTGER1 NF1 TMC5 RREB1 RLIM STAT2 KLK4 ZNF589 ITGA2 CARD10 CASP4 BRF1 PIMREG ADRA1A NGLY1 PTGIR ID4 FOXN3 AKAP8 CEACAM4 ZNF285 MOG PIK3CG ETS2 GH2 KRT81 FMNL1 PDXK MTG1 TNFSF8 CSHL1 SYDE1 POLR3G TBL1Y PAX1 RING1 GYPB TRPV4 NTSR2 GARIN1B SFRP1 SPN ZNF501 TNFAIP3 MAD1L1 LARGE1 GTF2F1 KRT34 PSG2 CERK OR10A5 MRPL38 ATP6V1D EDEM3 UHMK1 TMEM101 LCE1E E2F2 NRAP POLH BTBD17 ZNF182 PAX9 BAZ1A PAN2 PSME3IP1 LRRC8D GPATCH11 AQP2 EVPL NFRKB SMARCC2 FGF6 RBBP6 EPHA1 NAV1 ANKRD26 SEC62 PTBP3 CD44 ASAP3 UAP1 PEX10 IFT88 TPO UNC5B HNRNPU AP5S1 CTR9 FNDC4 TNK2 MTF2 SLC45A4 GALNT17 CDC42SE2 INO80B PRSS58 UMOD HSD3B7 MIB1 ADCY3 CHRM2 LOXL1 AQP10 MYH11 CDKL1 SRPRA RAC3 TRPT1 STARD5 DNAJC22 C11orf16 RPS5 STOX2 FUCA1 PRKCG PKLR GORASP1 TUBG2 SLC41A3 TNFRSF13B OR12D3 SPAG9 TEX10 CWF19L1 CHRNG PAIP1 CAMK4 TGM4 RIMBP2 ZNF24 TMEM106B BPHL GLYR1 TULP4 BLTP1 TJP3 PTAFR GSK3A NCF4 RHOH MASP2 THEM6 GAST LMNA ZMAT5 IRGC LRCH2 GTF2I HLF CBR1 RBM4B NDUFB7 KCNH3 PPARG TMUB1 RS1 GATC PRDM11 ENTPD4 TCAP ITPKA MYH13 RBBP4 LIMD1 SNTG1 PSPN GRM5 THAP9 SELP TACSTD2 ALDH3B2 GTPBP10 SLC22A1 S100PBP TELO2 B4GALT7 GALNT4 C20orf204 PRG3 TMEM132D HNRNPA1

Column: 41419_2023_5788_MOESM3_ESM.txt--Unnamed_290
Caption: on five independent GBM expression datasets for all the human TFs [33] (Supplementary Table **S2**)  Supplementary Table S2
Genes (450): ZSCAN16 ACAT1 R3HDM1 CPN2 GNL2 SPPL2C CLDN18 DIS3L2 GLDC IDI1 DOCK9 SLC2A10 MRPL17 NBN NFIB CD8B DCTN5 C10orf53 CSRP2 PI4K2B PPP1R3D PLP2 DEK UNC79 SLC22A8 MAB21L4 SEC23A B4GALT1 ZNF562 VPS4A ZDHHC7 SMR3B ZNF747 DERA TNFRSF10D RBP3 SIN3A TNNC2 UBE2W DEDD FLII RALGAPA1 OR3A3 DCLRE1A GOLGA3 RASSF4 HNRNPDL SLC17A7 SPATA25 CCT5 UNC119 DDX1 KCNQ2 SLC22A11 TMOD4 SDHAF2 PDGFB OSMR USP8 LPO IFT56 LUZP4 CHRNB3 RNF151 SSBP4 C11orf58 LDB3 TM2D2 CD79A C6orf141 UCN3 ZRANB1 SOCS1 PEA15 TCERG1L EFCAB7 NF2 CCDC69 SRGAP3 PARP12 UEVLD LHX4 ULK4 COL18A1 GUCA1B MASP2 CHRM4 PTPRCAP SDCCAG8 ANO2 CHRNA3 EXTL1 TNFSF8 MB GDF15 SLC28A2 SPATA20 TMEM147 DHX34 ARK2C DEFB118 PSMC4 DOK1 CSNK2A1 PDCL MESP2 MUSK ZBTB40 SPHK1 SHLD2 PTPRJ MAK16 SYNE2 MARK2 TAL1 FAM76A POU5F1B KLHDC3 MLF1 ANO9 MED26 ZBTB7A TBXAS1 ANKHD1 PLSCR1 MRPL48 LOXL2 SMPX UBE2D3 MMP11 SYT8 SRR PRLR TAF5 KCNK16 HEPH CST8 NPDC1 RNF40 EPC1 HLX SIGLEC7 ATOH1 MED12 PRSS1 SLC27A1 TENM2 CARD14 TTC38 RIPK1 RBL2 PNMA1 SERPINC1 NGF CSHL1 ATP6V1G2 ZBTB5 CHID1 ILF3 CHCT1 LSM1 MFAP5 NRGN ITGA9 PTGIR FKBP14 FLNA HIPK2 THEMIS2 GDPD1 GKN1 CLTB PARP10 FOXE3 PTGS1 SPTSSA GAPDHS HCK STAU1 SCN3A KIAA1586 COL1A2 C6orf47 BTNL3 CD53 PRSS16 HOXD3 GGT6 POLR2H CASQ2 SH2B1 CLIP2 KLK1 ANO4 ITIH4 SLC9A3 LRRN1 ZNF221 GDF2 C17orf78 ZNF32 WBP11 ST3GAL2 ERBIN SLC16A11 RUNX1 KIF26B PTCD3 CHST5 ADRA1D FUT7 S100A7A ENOX1 DOK4 PALB2 CDK7 MMAA TRRAP DDX49 SPDL1 GALP FAM120C PIWIL1 ZFP30 SPMIP9 RIN3 IL36RN NTS MRPL20 CELF6 PRB1 SLC22A13 KLHL31 BCAT1 MAPK14 NOLC1 HYDIN BIRC2 BCHE MAP7 SKIC2 VAC14 SYNGR4 TUT7 UQCRB RAI1 SLITRK2 ROBO1 OR2W1 RAB5A STXBP5L OGFR EXOC3L4 SIGLEC6 PCIF1 MTMR2 TGM1 SLC10A2 CRHR1 SMPDL3B CIB3 COQ10A ZNF142 COPS4 KLHL13 PPP2R5A SYAP1 SMC5 CDSN EPN3 SLC25A11 SFXN5 KRT24 FAH DDX24 TUT1 WNT10B EPC2 SCAF11 CDK13 NCAPH2 LAPTM5 DBP CXCR3 PIK3R1 KRT35 TMPRSS4 TPSD1 ZNF287 SLC4A2 RBM8A NRXN1 FBXO42 HAAO GPR161 SNX27 FGFBP1 FAM20A DMBT1 HES5 NGRN LSS PRLH DCSTAMP ZRANB3 IQGAP1 ZNF823 P4HA1 MRC2 C14orf180 C11orf68 PCDHGA11 IGSF22 PCGF2 CPN1 OR10C1 P2RX5 APBA2 CDC7 ITPR1 SHFL DYNC1LI1 APOC4 CLC MS4A7 CD151 ST6GALNAC3 LAMP2 IKZF1 ZNF680 ATXN10 NLRP12 APOM MDGA1 GRAMD1A RDH12 PLAGL1 ZNF133 CSTF2T LOXL1 CLSTN2 TAFA4 CACNA1E ASRGL1 SLC22A7 TSKS CADM4 SPINK4 CITED4 GHRH MMP25 MAPK15 GDAP2 BCL2L1 HNRNPLL RAB2A S100P LEF1 MXRA8 SIAH2 EHMT1 LY9 IL17A SNAP91 EDN2 PPIG PRPS1 SBK1 KCTD10 SRD5A2 GPR183 SAP130 FKBP15 NEU1 SNRPE PPME1 ABCA5 TCF4 WDR93 IL11 NTN1 TRPC4 TRPA1 KCNS1 NUBP1 LY6D USH1C RHOC TMEM60 CYP1A1 IL2 TNFRSF1A NXN PPIL2 ZMYM4 MED24 RXRG SLC5A2 TSHZ1 FTCD DLAT PHLDB3 HIBCH CPLX2 TGS1 DPP10 RPL8 SNRPB GOLT1B ATF6B HFE NPRL3 KLHL7 PRG2 RANBP17 CLN8 ZNF212 TXNIP ELOA NCR2 B4GALNT3 E2F4 KCNH8 MAPK8IP3 VPS11 LMNB2 AP2A2 CTSS GATA1 ZNF614 CA1 MTF1 CIP2A TTC27 TINAG ZNF74 DYNLT2 LAIR2 CNRIP1 TEF ZNF468 VAPA PHACTR4 LRP5 PTPN11 BORCS6 BCL11A ASL ITGB3 TXNDC12

Column: 41419_2023_5788_MOESM3_ESM.txt--Unnamed_291
Caption: on five independent GBM expression datasets for all the human TFs [33] (Supplementary Table **S2**)  Supplementary Table S2
Genes (436): MACF1 BCL11B SLC39A7 LRRC40 U2SURP NSF SLAIN1 PAAF1 TUBA8 TGFB2 PLEKHG4 CREBL2 ZNF804B RBM5 EIF3L ASCL3 SCAF8 TBCD HAO2 KRT16 PLG ICOSLG CENATAC TEDC2 FAM90A1 NFATC4 TECPR2 PCGF2 SEMA3F XKRX RPRM ZC3H14 ALOX15B NRP1 LSM10 ETNPPL NLN CALML3 NUCB1 FOXH1 MAPK14 ZFAND3 REG1A DNER RBMXL2 CNOT3 C17orf58 SMARCA1 LYRM4 PTTG1IP TACSTD2 BRS3 ESRP2 GUSB FLRT2 SKA2 KLK2 MALT1 KCNC1 MROH2B CRY2 TMED8 BSG CCDC50 MOB3C CARD10 RAD51B NOG TJP2 NAP1L1 PPIL2 VAMP8 DCLK1 PITHD1 WDR35 NR1H4 ANAPC2 NRTN PAX4 ZNF184 CTTNBP2NL TMPRSS15 KRT4 DSEL MLLT10 RXRA FANCL SMAD6 NFATC2 CD79A B3GNT5 PRX KRT32 GNAI3 BAIAP3 ZNF507 INO80B NPB TEC DALRD3 NRIP1 FPR3 HSD3B2 LPIN3 PPP1R12A SGMS2 TIAM1 AQP6 HOMER3 SH2D3A TXNDC2 LIMA1 FUT7 TMEM45A LUM RNF14 MISP TSC22D3 MYO6 MRFAP1 HELB DDR2 CLDN1 CARMIL3 CEACAM4 WNT5B MEX3D UPK1A SLC4A2 GDF10 RNASEH2B IQGAP1 ABCG4 TMEM214 IFNA10 NUP42 CHML PMEL PPP2R2D ST8SIA2 CDCA7L DPY30 CDC23 CCSER2 RSBN1 RECQL IL10RB BAIAP2L2 THAP2 TRIM31 GABRQ GEMIN4 PJA1 ABCF2 ENTREP3 CDCA7 LY6G6C ENTPD4 TRIP12 TMEM248 TMEM132C FGB FGFBP1 LTBR METTL6 IQCF3 HTR4 TAF15 ARC DLL1 PPM1H CYP4A11 CSF2RA GP2 MCM3AP RASAL2 SNTA1 TAF1A CD58 NT5DC2 CEP192 IVL LMNA ATP12A YTHDC2 TMEM53 EPHB4 EXOC3L4 PRPF38A SLC22A8 STAB1 NR1H2 CABP4 EVPL CCDC134 SMOC1 CEP72 NOP16 TREH UGGT1 RAPGEFL1 CCDC40 KLHL31 SAMD1 UPK2 MAP2K7 ATP5MG MIER3 SLC6A6 MS4A12 RPS11 GRHL2 ZNF420 FAM114A1 ZNF236 THTPA L3MBTL3 C1D SP3 SGTA C5orf22 ZNF74 NAGA HUNK CFTR NKRF GTPBP2 NBN PATL1 MASP2 UTF1 SENP3 BAIAP2L1 ADAMTS12 ADGRB3 STMN1 CSN1S1 SLC39A6 YTHDF1 UTS2R CBARP RNASEH2C DYNC1LI1 H2BC12 GFER ODF4 PCTP UBE2G2 ZFAT ANKRA2 TBCE DRAM1 COL3A1 PDE10A AGO2 CALD1 STX11 SYDE1 LRRN4 ZNRF4 TPX2 SUSD5 ERP44 CYP3A43 TFDP3 FGFR4 GRIN1 S1PR3 GIMAP4 ATP5IF1 SNX20 KRT3 TBPL1 BHLHE40 TBC1D10C UBQLN2 TMEM222 GABARAPL1 OR6A2 PYY NOXA1 PTMA PPP1R3C CLCF1 TPM2 CNPY4 SH2B1 KEAP1 PRMT2IP WDR74 SLC35C1 CHRND SOCS3 LRRC59 TEX13A CTSE CLDND2 THAP12 AGRP SFTPC RAB6A SNRPB OR51E2 EMC1 DIO3 ACTN4 PLSCR1 CNTLN CNOT6 DNMT3L ZBTB18 CAST OR7A10 NOL8 PEF1 NCR2 GLE1 PAPSS2 TFCP2 F11R MVK C9orf50 IFNA14 SLC26A3 KNL1 FNBP4 FAM186B TSPO2 TMPRSS6 RAP2B IL22RA1 MPHOSPH9 RAB32 DENND4B YPEL1 THG1L DAPK3 CDH15 S100G NAB1 SLC61A1 RGS12 SLC9A1 SH2D1A FRMPD1 SLC15A3 LRRC3 PRSS1 RAB1B RARB NOSIP LY6D GPR162 RRAGB PCDH17 ZNF692 CLDN16 B4GALNT2 POU3F1 CYP2A6 FOXR1 PDE4A STEAP2 EEF1AKMT2 LSP1 HLCS ABCC5 IL34 CABP1 TRIO GPX2 TCF12 ZNF771 DMPK GCLC PSMG4 ZNF646 HOXD10 LAMA3 NCAPH2 SPAST DNAH8 PIGV TCF7L1 OSM NUP85 PTGDS CIDEA PRP4K LILRB5 TNK1 PRM1 ATP6V0A1 P2RX6 RYK TNFRSF13B GHSR TCEAL9 HSPB9 SLC38A2 GRB10 TTLL10 ZNF410 RRP15 TCF4 CCDC116 CLPX BAG6 PDZD8 WDR62 RFX1 SLC24A3 ACD TXN2 RGS1 WBP2 KMT2A ZNF195 FARS2 GRIN2A OR10J1 WNT11 OR10H3 ARHGAP26 HK3 TRIB3 CAMK1D CCDC9 NPHS1 WNT6 MAP3K10 ZNF697 ZNF79 DUSP3 MAK16 AADAC

Column: 41419_2023_5788_MOESM3_ESM.txt--Unnamed_292
Caption: on five independent GBM expression datasets for all the human TFs [33] (Supplementary Table **S2**)  Supplementary Table S2
Genes (438): DCX OPALIN SRSF4 USP7 RNF4 P2RY2 FGF8 FTCD SHFL AMHR2 FOLR2 FCN2 SLC2A4RG NR3C1 CETP EPHB3 SOCS2 SPACDR MUC17 EIF2S2 CSNK1D UTP18 ITGB7 SIM2 SIRT6 TRIB2 LCE2B TFEC BCL9 LILRB5 CLN3 KCNJ4 LRP1 KCNH4 ABCG1 RTRAF MPHOSPH6 SLC26A1 TEX13A HHLA1 PXN MTSS2 RPS20 PPP2CA FABP6 SLC67A2 CD93 SLC25A27 TAF5 L3MBTL2 ME3 TOP3B TINCR COL4A1 TAS2R3 CTRC CCDC9 RASAL1 BRD9 ZNF133 ARHGEF6 CYBA METAP1 LCOR TAX1BP1 ITGA4 SLC30A2 STON1 TCL1A G3BP2 ATRNL1 AVPR1B FAF2 KYNU XDH GPM6B RGMA TBX4 GDF3 FNDC1 SPACA3 TMEM51 ZBED5 LAMP5 GPR12 IRAK4 AGAP2 ZNF385C IQSEC2 CNGB1 NOTUM BARX1 TDRD9 CNTN6 ESYT2 EDNRB NDRG2 SLC6A8 PIK3R3 CLN5 GPR84 TPSAB1 FBP2 TBX2 PRRC1 WNK2 ATG10 NGLY1 HELB KRT9 ZKSCAN8 WEE1 ASAH2B LARGE2 TWNK CDH7 TMEM127 TADA2B THAP12 PAEP NECAP2 SH3BP2 EIF3I FXYD2 MRPS21 CHCT1 OLFML3 TERF2IP CEP164 HDAC6 CMYA5 H2AX WDR36 TNFSF8 AHNAK2 ATF2 CDK3 FAM3A CILP PON1 XPO1 WDR33 RAD51 RFX7 KCNIP3 VCAN NCR1 CYP2A7 MAF1 IFNA14 B4GALNT3 ZNF764 OR2C1 C6orf89 DRD3 TPSD1 KLK4 GNG8 LMNB1 FCGR2C LTF SMTN MED13L PDE2A FOSL2 DUSP26 CEACAM3 PCDH10 FOLR3 RPS16 LY6G6C SH3GL3 MUSK OR7A17 NECTIN1 DCHS1 TPR CEBPD HSD3B1 RCOR3 SMOX SPRING1 CD1E ACP5 ARCN1 POLDIP3 BANP ABI2 PCDHGC3 HTR3C GOLGA1 CDC20B SYNE4 VDR HDAC7 XRCC2 RIPOR3 CIDEB LRTM2 SSH3 THOP1 AGPAT2 DNAH11 BUB1 AASS TAF9B GRIA2 AURKB EIF4E2 KRT6B PLEKHM2 REG3A CD82 TEX10 ALOX12B SHCBP1L TIA1 PIGW ACAT2 TRIM48 ZBTB32 CAMK1D IFNAR1 ZNF467 CAPNS1 CCL28 EED ZSCAN26 TAF1A ZMYND15 TSSK2 TMPRSS11D PCYT1A SLC17A2 SMAD3 BICDL2 KCNQ3 CLCA1 LPA LEPR KANK3 SERP1 LY9 TAOK2 TECTA FBXO2 TREH INSL6 MCL1 RPS6KA5 RILPL2 ERG28 HSPA13 LPO WNT7A DMWD ZNF567 ZNF843 CYB561 WDR5B SI ZBTB11 MTHFR ZNF529 MRTO4 RAB3GAP2 FIRRM LHFPL2 FLOT2 MMUT MRGPRX4 LRTM1 LRSAM1 MAS1 TBC1D9B RDH16 BCKDK TBX1 TFF3 PTGER1 PPP1R16A GJB3 PNISR TLX2 PSG4 UPK1B TRAF5 HACL2 TRPS1 IL24 DDRGK1 SEC24D GMPPA TSPO PFN1 C8A SRRM1 KRR1 CEP76 FLYWCH1 CXCL13 PAQR6 TMEM198 PI4K2A XRCC5 RBBP8 RNF112 SLC2A10 ZNF205 HABP4 NUP43 PACC1 RCC2 ZDHHC24 DKKL1 ARMCX1 TNK1 PLCB4 NPTXR SKIC2 CTSZ CLDN4 PTPRJ ADAMTS15 IL17RB LTAP1 CPSF6 SMOC2 CDV3 TBC1D8 WTAP FAM135A PPP1R3D PTPRF TREX2 NMT2 NR2F6 ARFIP1 DNMT3L WIPF1 GHRH NLE1 SYT7 NPFF GDF9 HSDL1 PI3 CD4 RUSF1 NOL10 PRKCI PRR3 ARMC3 SLC6A11 INO80D RAD21 SACM1L OR8D1 TAF11 YIPF6 NSD2 NCBP3 HNRNPA1 MARCKS CCL23 SAV1 OR10H1 FBXO21 KATNBL1 SPAG1 CA14 CRB3 SPC25 OVOL2 CFAP74 B3GAT3 FOXI1 SLC13A3 FRRS1L CD79A MMP24 NTRK3 DNAJA4 CPT1A SLC28A2 ZFP36L2 PCDHGA11 P4HA1 RPS4X TSSK3 KCNJ5 SLC4A2 ADAR ZNF586 LPAR5 LYN SGTA SLC4A7 NUP153 MND1 SLC28A1 NKX3-1 AP3M2 PAK5 ZDHHC2 CLSTN2 KRT32 TCERG1L HOMER3 PNPLA2 MOB1A NFIC HAP1 CXCR6 TRAF2 ULK3 FIG4 SERPINE1 PNKD DCK MAU2 SRPX KIR2DS1 RNFT1 TMPRSS4 ATP2B3 NDRG4 RRN3 GSTA1 NPBWR1 MMP26 MAGOH WASL MGAT2 FGF6 UMOD DNAL1 PTH2R

Column: 41419_2023_5788_MOESM3_ESM.txt--Unnamed_293
Caption: on five independent GBM expression datasets for all the human TFs [33] (Supplementary Table **S2**)  Supplementary Table S2
Genes (442): TMPRSS6 TOP3A PIP4K2B C20orf96 PLAGL1 TMEM175 LTC4S STX10 TFF2 HROB ITGB3 STK32B TNNC2 NPBWR2 MTNAP1 CHMP1B CEP72 GPN3 RHOBTB1 PINK1 STXBP3 ANO6 RBL2 ZNF395 TJAP1 HMGN5 EXOC6 HCCS GDNF TSPOAP1 LYN PSG3 AXL PRMT5 ZNF711 CARD6 LY6G6D DEFB118 HSPA1L TMEM158 MYBPC3 FAM161A TASOR2 RWDD2A CD3D KCNA10 H2AC15 DOC2B CDC16 TRAK1 BTNL3 TFAP2E SEMA7A RAD51 RAB35 ZNF721 RMI1 IL25 GLYAT AGTR2 OGFOD3 ADAMTS15 RAB30 TARS1 TRO IFNG GMFG SERPINE1 CD300C PIP4P1 NECAP2 METTL16 HOXD3 CLCA2 ASCL1 CAPZB DNM3 USP49 CPNE3 B4GALNT3 UGT2A1 NFE2 C1QB NWD2 TRIM31 POM121 ING3 MTMR9 POFUT2 SYN3 CDK13 CUL3 USP12 GGA1 GJD3 NRF1 CDH8 AGPAT4 SOX2 MAZ C11orf71 GPRC5D CENPK ACLY RTN4 UQCRB CEACAM5 TTC27 CST11 IPO7 PHLDB2 MCL1 PAGE5 TEX14 FZR1 TRIM15 C1orf162 GFOD1 FPR1 JUNB DUT DYRK1B CABLES2 TYW2 PRKD2 CYBA RIMKLB TACSTD2 SURF4 POU2F1 NTS PLEKHN1 MUC13 RHAG HAS1 KIFC3 NDST1 NINJ1 SLC37A4 MPV17L SLC18A3 FOXN1 MAPK10 SIGLEC8 MUC3B UEVLD ZNF20 ZDHHC12 MEF2A CRTC3 CTDNEP1 AGGF1 TTLL6 MROH2A STXBP5L DDI1 FGL1 STK38 AK5 RANBP17 CHAF1B CLDN6 PEX11A EPHX4 TAGLN3 UBE2O LTBP3 AGRP VPS13D GBE1 CFAP410 CHIT1 SGCE ITGB2 NEUROG2 SEMA6D TNPO1 GRM2 TMEM184A CANT1 IRAK1BP1 TRPM1 EXOSC4 SLC12A9 RBM38 SMPD1 LIN9 PDS5A ZNF276 UBE3A SLC12A3 SH2D1A RAB3IL1 HS3ST1 MED13 RAB3GAP1 KYAT3 COX6B2 ILRUN RAB15 FCHO1 PRKCA MALL REEP1 CEP170 DNAI1 TMPO QPCTL TM9SF1 TNNI2 GCGR HMGN3 GRN FRS2 SPTBN1 CLIP2 TDG PCP4L1 RPS11 HOXB1 CCDC40 KCNS2 SELENOK KLK5 GPR50 HABP4 UBAP2L SLC8A3 NODAL PREX1 SPG7 C16orf78 PAPOLG PRND MADD UCMA RNF19B RFPL3 GRM1 ZBTB7B LY9 ZIK1 MCM3AP PDLIM5 UNC93A PAXBP1 CEBPD CERK SNX18 LDHB SYNE2 ANO4 MAS1 LCMT1 DOLPP1 DNM2 ZFP30 RPL3 OR7A5 CLDN9 KLF13 SPDEF BCAM SLAMF8 PRKCD CFI MUSK OPRK1 FKBP5 TERT CRMP1 KSR1 CHAMP1 VENTX MAP2 ABCE1 RAPGEF1 PLD3 SPAG4 STEAP3 B3GNT4 RAB5A LILRB3 DNAI2 KLK2 IDUA MVP TTC22 IRX4 SPSB4 TRAPPC6B ZNF189 ZBTB18 PCDHGA9 ZNF823 SPPL2B CD7 PTGS1 BCL7B YTHDC1 TRAF2 GJA8 PON3 CCL17 MTMR1 LRCH4 ZNF248 MAP2K5 USP3 TBP NAP1L3 TREM1 TXNDC17 RHOT1 NAPA KPNB1 DRP2 LEMD2 CHID1 FAM171A2 PPIG SLC9A2 MMGT1 ST3GAL3 CD46 WIPF1 MAGEA10 ZNF771 PPP1R14A TRIM56 AKT1S1 CKM OR2F1 SLC35A1 KAT5 TEC STOM ZNF138 CDKN2C THAP9 PELI3 CNOT4 CLDN1 RIMS2 ZNF670 PSORS1C2 TELO2 TBC1D10B TMEM190 SNED1 ZNF77 BAAT ASAP2 NUTM1 KRTAP5-9 AGRN RLIG1 ZNF235 TMPRSS2 CHIA BRD8 PEX1 DESI2 LGR6 DGLUCY IRF5 GLRX5 LTB4R ZCCHC4 HTATSF1 TOM1L2 CREBBP P2RY4 SPDL1 ENAH TM4SF1 MAD2L2 RNASE6 WDR54 MSN CCDC82 ALKBH7 JADE3 XPNPEP2 CHTF18 TGM3 CELA3A CEP250 WNT10B CYTH3 KIF17 PLCE1 ADAMTS13 ANKRD24 ICOSLG ARHGAP31 CDC42EP2 ADRA1D NAMPT WNT8B DND1 H2AP KLHL31 BICRA NCOA3 TUB ATOH1 C8A TLE1 LRRC15 OR7C1 PLP2 RBM3 CD38 CCIN LRP4 HSPB3 GRIN2B HBZ CUEDC1 CD79B SLC22A7 ARRDC3 CSMD2 CLPTM1 KANSL2 CEL SGSM3 SLC25A2 OR10J1 NCALD SPTBN4 THAP10 NSMCE4A TLR8 LSR FCAR PRMT6 CYP2B6 DOK1 MAST2 KCNC1
